Gene lists read by software from the paper's tables and supplementary files (Rummagene). Names were converted to human gene symbols, whatever the organism studied; row order is not kept.

Genes (6): RPS13, RPS15, RPS17, RPS18, RPS19, RPS5
Column: ADVS-11-2402278-s001.docx-0-S2

Paper: PMC11423255
